Gene lists read by software from the paper's tables and supplementary files (Rummagene). Names were converted to human gene symbols, whatever the organism studied; row order is not kept.

Genes (16): ALK, APC, BRAF, BRCA2, EGFR, FBXW7, FGFR1, FLT3, IDH1, KRAS, MET, MLH1, NF1, NOTCH1, NRAS, PDGFRA
Column: ott-14-2423.nxml--Gene
Caption: every kind of hotspot variant (SNV, INDEL, CNV, and gene fusion). As shown in **Table 4**  The Validation Results of Reference Standard Sample HD701 at the Sequencing Depth of 500X for Confirmed Hotspot SNVs and INDELsALKAPCBRAFBRCA2EGFRFBXW7FGFR1FLT3IDH1KRASMETMLH1NF1NOTCH1NRASPDGFRA

Paper: PMC8039190
